Paper: PMC11664403
Gene lists read by software from the paper's tables and supplementary files (Rummagene). Names were converted to human gene symbols, whatever the organism studied; row order is not kept.

Column: main.nxml-Table_1-Gene_symbol
Genes (28): ARRDC3 C1orf74 CCN1 CCN2 CXCL8 CYP1B1 CYP24A1 EDN1 FST GADD45A HES1 IL6 KLF5 KLF6 NUAK2 OVOL1 PHLDB2 PLK2 PPP1R3B PTGS2 RBSN RORA SGK1 SLC35E4 TJP2 TNFAIP3 VGLL3 VRK3

Column: main.nxml-Table_2-Gene_symbol
Genes (27): ARRDC3 C1orf74 CCN1 CCN2 CYP1B1 CYP24A1 EDN1 FST GADD45A HES1 IL6 KLF5 KLF6 NUAK2 OVOL1 PHLDB2 PLK2 PPP1R3B PTGS2 RBSN RORA SGK1 SLC35E4 TJP2 TNFAIP3 VGLL3 VRK3
